Paper: PMC8184692
Source: Rummagene, which extracts columns of genes from supplementary tables. Genes are given as human symbols even where the study used another organism, and not in the table's order.

Column: JCMM-25-5534.nxml--gene
Caption: correlate with tumour microenvironment based on immune scores and stromal scores in rGBM (Figure **1**)  The genes with prognostic valueCTHRC1ENTHD1LOXL2THBDRARRES1MMP1SOCS3LSP1FN1COL6A3FOSL1MMP19NEU4ELF5STC1BDKRB2C5orf46KRT80TMEM26SLC17A9ADAMTS14CXCL5ANKRD1BAIAP2L1COL5A1MXRA5VDRLRRC15TFPI2THBS1ADAM8TPSAB1INHBAST8SIA5TWIST2AQP9FAM81BRFX8FAM20ATMEM200BIL11AKR1B15PLBD1SCG3FOLR2PCOLCECCR7ARSICOL1A1ANKEF1MLPHSLAMF8ORM1CDCP1HMGA2TGFBIIL7RRETNHES5COL6A2MMP11
Genes (61): CCR7, IL11, INHBA, AQP9, VDR, NEU4, SCG3, BAIAP2L1, SLAMF8, THBD, MXRA5, ARSI, LSP1, MLPH, COL6A2, PCOLCE, FAM81B, TPSAB1, ANKRD1, RETN, CTHRC1, CDCP1, ENTHD1, COL6A3, CXCL5, ELF5, IL7R, C5orf46, MMP11, TFPI2, HES5, MMP1, RARRES1, RFX8, KRT80, MMP19, FOSL1, ORM1, ADAMTS14, ST8SIA5, TWIST2, FOLR2, THBS1, HMGA2, FN1, SOCS3, LRRC15, TGFBI, BDKRB2, STC1, ANKEF1, SLC17A9, TMEM200B, FAM20A, COL5A1, COL1A1, TMEM26, ADAM8, PLBD1, LOXL2, AKR1B15

Column: JCMM-25-5534-s001.xlsx-Sheet1-Gene
Caption: FDR >1.301 (Figure 4C). Fortunately, we found LRRC15 existed in up‐regulated intersection genes (Table **S1**)  Table S1  Click here for additional data file
Genes (2166): CYP4X1, MYL4, KCNK13, RHOD, HUS1B, AMZ1, CACNG2, LILRA2, FBXL16, F13A1, DNAJC5G, LRRC9, TAFA1, MAP2, HHEX, TBX19, COL12A1, CACNG4, SAT1, MFAP5, STX1A, ANTXRL, LCTL, CD33, SCNN1A, LCN9, OR51E1, TNC, CSF3, MYO16, TEX15, CPA1, ZNF676, CFAP144, EVA1C, KCNQ1, MOXD1, BDKRB1, COMP, NALF1, SIRPB1, CD44, SYNC, SBSN, P3H2, ATP2A3, HOXB6, GPR84, MAN2B1, APOBEC3G, IFITM1, GPBAR1, KCNIP2, GALNT15, GMFG, RAB42, DRC7, MSMP, SH2D4A, LAMC3, NPL, HSF2BP, PRF1, TMEM273, FRZB, APLN, TBX2, FKBP5, PLVAP, KCNB1, AEBP1, SBSPON, MEOX2, UPP1, PCDH11Y, FPR2, CUX2, CREG2, ITPRIP, TUNAR, ALOX5AP, ALDH3B1, TOX, BIRC7, TGFBR2, UCP2, MSR1, XCL1, DEF6, SPATA18, KRT75, FAM20C, KRT5, TGFBI, LHB, PAPPA2, TMEM215, CTSZ, SFRP4, CA7, KCNJ5, SELENOP, CLEC10A, VIM, CXCL2, EMB, ACSM3, SLC22A16, LYPD3, ENC1, STAT5A, ARSJ, MPZL2, KCNE1, ITIH1, SCIN, IL32, SLC6A1, PLOD2, ITGAX, ELL3, CD109, HLA-DRB1, CD2, CDKN2A, TSPOAP1, PABPC1L2B, GJD2, PTGDR, HSH2D, LRG1, ALDH1A3, MSTN, PTAFR, TPSAB1, SLAMF6, LRP2, SLC38A4, GLIPR1, FSTL4, TGFB1, TXLNB, HFE, XCL2, PRSS21, HLA-B, NUDT10, KCNJ3, MAP3K8, SPAG4, CACNA2D3, CHRNA6, KCNK3, RGS18, TMEM63C, SPP1, NCR3LG1, SCML4, TNFSF13, COL1A2, GRIK2, TCAF2, SERPINA3, ALOX15B, UNC13C, SRRM4, CFD, SPATA12, CXCR2, STXBP2, ISG15, CLDN7, LOX, LGALS1, LRRC55, IFI6, HTR5A, GIMAP4, NLRP12, TAGLN2, MT1H, TREM2, SCRT1, C22orf15, ITGB7, POU2AF1, MYEOV, SMIM18, CXCL5, ATCAY, DOK2, PLPPR5, MMP1, SEZ6, RIMS4, SOX30, SLC6A7, DDN, ALDH3A1, SOWAHD, NFATC2, RAB32, ATP2B3, FBP1, EIF4E1B, CASP4, DNAI3, TMBIM1, ANKUB1, NKG7, HPD, CIMAP1B, SYCE1, SMPX, KLRC1, SFN, KLK6, PDZRN4, PIRT, GLRA1, RTN4R, MYCN, TGM5, ATAD3C, MEGF11, RASSF10, RAPGEF4, KYNU, ITPRID1, PAK5, SERTM1, SCN3B, HGD, TESMIN, LILRB4, COL10A1, NMUR1, PTGDS, GJA5, CIMAP3, TCF12, SLC49A3, EFEMP2, AIF1, MMP19, SAA1, NXPH2, VSIG4, LRFN2, PLD4, MAB21L2, PPBP, PLIN2, PDPN, CHGA, PVALB, CCL20, KCNJ15, HMOX1, RYR2, SLITRK2, ACP3, CHRNA1, TYROBP, SLC25A37, SLC17A7, COL8A1, CXCR1, MMP7, CCL4L2, SNAI1, HOXB4, CIITA, SUSD2, SCN4A, SOD2, PCDH20, PRMT8, ATP8B4, ST14, TRPM8, DNAJC5B, FCAMR, VAMP8, CCRL2, PDE6G, HTRA3, VASP, MMP14, CARTPT, CMKLR1, NEUROD6, NNMT, COXFA4L3, PIK3R5, NAT16, SHISA6, SERPINF1, SNAP91, LAMB1, IDO1, IL7, ADAMTS14, GREM2, PARP12, NME8, ACTA2, CSF2RB, PLPPR1, STAB1, PSD, EREG, PIK3R6, LHFPL3, FAM181A, NPC2, CELSR3, COX4I2, LGMN, CPLX2, FCGR3A, CBLN2, COL5A2, RBM47, TYMP, APLNR, GSX2, IGF1, G0S2, KIF12, SERPINH1, IP6K3, GNG4, LOXL2, VNN2, ASCL2, TSPAN8, FXYD5, HILPDA, SIPA1, MVP, RIMBP2, XCR1, TDO2, VSTM2L, NCDN, RELB, TNFRSF11A, TMEM154, NRXN1, PAK3, SHISA8, PNMA5, GABRA5, CPNE5, DIRAS3, IKZF1, APOC4, SERP2, C3orf52, C11orf87, WNT10B, CAPS, NPTXR, PIK3CG, TWIST1, STXBP5L, TYRP1, CD5L, PIK3AP1, PGAM2, B4GALT1, CCL3L1, RHBDF2, CHRNA4, RNASE1, HP, DLL3, TMEM52B, HLA-F, RBFOX1, SHISA7, RRAS, CSMD3, LILRA5, TLX1, SLA, RASGRP4, GFAP, MS4A4E, HLA-DQB1, HPCAL4, CSRNP3, MACC1, DAB2, RARRES2, ELOVL1, PTCRA, COL14A1, CAPN3, GJA3, OSM, ABCC3, METTL21C, MX2, GRM2, FAM3B, PLK5, PARP9, APOL4, ITGAM, CPA6, TRPV4, ADORA3, MFSD6L, SDR16C5, MSN, MALL, ILDR1, CD6, XKR7, SLC46A2, CAMK2N2, DEPP1, ZAP70, LRRC8E, SAA2, FBLN1, CD27, TLCD3B, TLR2, S1PR4, P2RY8, HPSE, LIMK2, NSG2, ADAM11, PPARG, LGALS9, B2M, LRRC18, CSTA, HSPB7, INMT, GALNT4, ARHGEF35, FBLIM1, ABCA6, CDCP1, C5AR2, EPSTI1, SSTR1, CD248, KRT86, RUNDC3A, KLK7, RAPGEFL1, MYLK, HTR1E, ARPC1B, THSD7A, METTL1, BRINP2, FOLR3, CYP2S1, GPR42, NEFL, CYBA, CARD6, JAML, TMEM151B, PTPN5, CCL21, ERAP2, THBS1, CATIP, HAL, RSPO3, PDCD1, TNFRSF13B, BPIFB4, ATP6V1G2, CXCR4, ANKRD55, KLHDC7B, ATP8A2, CCR2, KCNMB1, SLC39A2, SLAMF7, GRN, CAVIN1, PRR15, ADGRE2, IL1B, ACTG2, CEBPA, SELPLG, GPSM3, MYOF, SLAMF9, GLRA3, NLRP6, CLDN23, SGSM1, NECTIN4, FLRT1, GRID2IP, PDGFRL, MMP9, CD79B, SLC23A3, LITAF, SLC7A4, CARD16, GRIA2, AKR1B15, MEDAG, GZMK, PANK1, INHBE, PPP1R14A, PABPC1L2A, OASL, IBSP, PTPN7, CDC50B, COL15A1, OLFML2B, NIBAN1, CFAP90, ACSL6, UNC93B1, SPTBN2, FRRS1, ACTN1, RPS6KA1, PSORS1C1, PROS1, RETN, SCIMP, GBP1, DES, CNN2, RIPK3, GSDMD, MAST1, SOCS3, DAPP1, ANPEP, CEBPE, GSN, GPRC5A, CASS4, CDK15, MLNR, CSF2RA, CLEC7A, ANGPTL4, VMO1, LRP4, GZMB, LTC4S, TIMD4, A3GALT2, SLC17A6, IGFN1, SLC11A1, LGALS9C, SALL4, CD74, TBR1, SYT5, CHN1, IL18R1, BEX1, TASL, CLCF1, BEST3, BHLHE41, TPPP3, SERPING1, CCL2, GABRA3, PPP1R3B, SOX1, P2RX1, AMBP, SLC28A1, PDLIM1, MYL9, ST6GALNAC2, STXBP1, GRIN3A, ESR1, RRAD, TLR6, PLOD1, GALM, CLEC18C, SLITRK5, SVOPL, TIMP1, TRPC3, HPGDS, EPCIP, SPINT1, DACH2, UNC5A, MXRA5, CD163, NEFM, EMP1, GJB6, CCL18, MAOB, SPTLC3, TMCO4, LURAP1L, IGFBP3, TBC1D10C, CAVIN3, LEFTY2, VIPR2, ETNPPL, KCNT1, TRIM50, LILRA6, BATF, ZP3, MCUB, FAP, IGSF6, SQOR, WWTR1, KIF26A, CNTF, PLAU, LACC1, PDE6H, PKD2L1, ANKRD36C, MMP11, MYT1L, NXPH1, LY75, SIRPG, OSCAR, DMRTC1B, DMRTA2, ABI3BP, S1PR3, C10orf67, LRRTM4, CTAGE4, TEC, HTR7, HOXB2, HLA-DOA, CASKIN1, NFATC4, GREM1, SLC2A5, FERMT3, DLL1, PLIN3, AOC1, KCNH4, SP140, HCK, CDHR4, CA10, DISP3, SHROOM3, ADAM12, P2RX2, TSGA10IP, GALNT13, HSPA1B, TNFRSF10C, LRRN4CL, TMEM140, CA12, FLNA, SP100, C5AR1, CD4, PTPN6, KCNK15, MS4A1, CYP27A1, GPA33, LILRB1, NEUROD2, SACK1G, HS3ST3A1, MAGEL2, TMEM61, CST6, ALAS2, HSPB1, DHRS2, FAM171A2, FADS6, CABP4, AGRP, CYTH4, SEMA3F, APOBEC3C, RAB11FIP1, FCGBP, GABRA1, PGLYRP2, CIDEB, CTSC, SLAMF8, VSTM2A, FBXO32, HK2, CA1, XKR4, ARHGAP18, ARHGAP15, CD300A, SRGN, PHYHIPL, CCN1, CD3E, EMILIN1, NFE2, EVA1B, CD300C, CNTFR, CIDEA, PLA2G5, ZNF492, SLC12A5, ADAMTS18, HHIP, SLC16A3, FABP5, ACMSD, IRF4, GATA6, IL1R2, HLA-DOB, S100A11, C4B, SLC30A3, CPLX1, GBGT1, PARP10, CACNA2D4, SCN2B, ADRA2B, CD84, CLIC3, C1QB, IL1R1, GPR34, LIF, IQSEC3, CBLN1, SPIB, CD302, GNA15, FBXO41, AHR, ABAT, OSR2, RUNX1, SULF1, CH25H, PMEL, ATP2B2, C1orf87, MYOD1, CLDN11, CARD11, HOXD1, MAPK13, LRRN1, IL10RA, BNC2, EOMES, IL7R, NLRC4, GLRB, PLBD1, BASP1, CLEC4F, NUPR1, IL18RAP, MOCOS, SERPINE1, AKAP5, ADAM32, MMP24, ISG20, BRSK2, CMTM7, MAP3K7CL, CTXN3, NIPAL4, RORC, OSMR, FES, TOR4A, SLC34A2, RGL4, PDE2A, LYZ, STYK1, KCNH7, BDKRB2, PPFIA2, FCGR1A, APCDD1L, LTBR, LRRC25, MRC1, CLGN, RIPOR3, CYP4F22, F2RL3, H3C6, SYNM, UBD, RNASE3, CRYM, STING1, CCR5, GABRQ, DUSP9, CXXC4, STX11, CLIC6, LMNTD2, SLC24A3, ACSL1, ITPKA, PRRX2, SHD, KHDRBS2, IER3, FNDC1, FFAR2, JHY, TMEM174, KCNK4, TWIST2, TMEM238, P2RY2, TSPAN11, L1CAM, FTL, CAPNS2, RCN3, PLA2G2C, RASGRP3, PLXND1, FAM81B, ADAM28, TMEM35B, HLA-E, HOATZ, AMER3, KRT7, HLA-DMA, SIGLEC9, A2M, ST18, MS4A4A, NEURL1, IFI27, CCR7, SPI1, KCNC2, VENTX, CLEC2L, CEBPB, ZNF474, DGKB, KCNK6, FPR1, COLEC12, MNMIP1, FBLN7, SH2D1A, KMO, SLC52A1, GRIN2B, CNDP1, MYH7, TBXAS1, CCL4, LRRC4, MCF2, SULT4A1, GPR25, FUOM, TSLP, LATS2, SGMS2, ALPK3, CPNE9, HLA-DRB5, TTR, PIR, FOLR2, FXYD6-FXYD2, MAP1LC3C, DNM1, GDAP1L1, GBP5, OXER1, CDK5R1, TLR1, SIT1, TNFSF15, CTSL, KCNC1, WT1, ALOX5, GBP2, IL18, VWA5B2, CEBPD, TNFRSF12A, ST8SIA4, SLC1A6, MFAP2, SIRPB2, LY86, LPCAT2, HAPLN1, SIGLEC7, BST2, EXOC3L2, ENPP1, XKR8, KCNMB2, MCEMP1, FOXC2, DCSTAMP, IGFLR1, PRICKLE3, CCDC152, STMN2, SYT4, NELL2, HLA-C, DLGAP1, FMOD, SERPINB8, UBE2QL1, GTF2A1L, CD200R1, STAC, GSAP, EPHX3, CFAP45, VSNL1, SLAMF1, DERL3, GBP3, TMEM130, TNFRSF8, IL1A, FZD1, CCIN, MACROH2A2, CD7, HOXA4, SEMA3D, DLGAP3, SH3TC1, ETV7, FCGR3B, ADM, SH3GL2, TTC9B, HLA-DMB, MEOX1, NAMPT, NAPB, PRSS23, LYVE1, CNN1, GPR65, NPTX1, TCL1A, CD1E, CCL3L3, SECTM1, CHRDL2, ACTL6B, LCP2, IL2RA, STAP1, STUM, ANO9, MLPH, CLVS2, P2RX5, DOK6, MCTP2, C11orf21, VRK2, C4BPB, STAT6, HTRA4, SLC31A2, OLAH, GALNT6, CLEC12A, CXCL1, CD274, TFEC, ACP5, GALNT5, AMPD3, GZMA, BCAN, HLA-DQA1, SKAP1, FGFBP3, TMEM37, PDXP, SLC15A3, RNASET2, ARHGAP25, IL24, TNR, RAP1GAP2, BIN2, TGFB2, CD93, ECM2, NR1H4, ARRDC5, GPR55, APOBR, ACP7, RGS1, MAPT, SLC7A7, PTGIR, ROR2, P4HA3, BGN, SIGLEC10, GPC3, LILRA1, CD53, KIF21B, KLHDC7A, CASP5, ELAVL4, NCF4, SYTL1, CST1, CYP4Z1, FAXC, PAX3, APOBEC3H, LDLRAP1, SYTL3, PRG2, MCHR2, LST1, ACAP1, TPSB2, PARP15, BPIFB2, ASGR2, ABCC8, CEACAM4, FZD5, ATOH8, HLA-DPA1, ISM1, HOXB7, DLEC1, MAGEE1, COL6A2, CAMSAP3, ZDHHC19, HELB, GPX8, JPH2, KCNV1, IL2RB, SH2D5, PLEKHN1, PARVG, THEMIS2, AGXT, PRKCG, VDR, SNCB, UNC79, COPZ2, LGALS2, WDFY4, HCN1, FBLN5, PLA2G2A, TMEM196, PYCARD, SPOCD1, NR1I2, PCED1B, SPINK5, LOXL1, NCF2, FCGR2A, TTC12, PLEKHS1, APOL6, CAMK1G, TREM1, DPYD, SVOP, CD300E, EEF1AKMT3, SYK, CPQ, FCGR2C, TRIM63, SLC27A6, LAMP3, MEIOB, TNFRSF11B, GABBR1, CD86, FCAR, NELL1, IL27, CD300LB, SYNGR3, FOXA3, OTP, MS4A6A, CASP8, TSPAN32, NGB, ADGRA1, PACSIN1, IFITM2, COL4A1, FBLL1, AFP, PID1, IGFBP7, DDC, CNMD, SYNPR, SLIT1, HAMP, SIGLEC14, SLC6A17, CRHR1, MICB, CHRNA9, KRT18, P2RY6, ZNF683, ARHGAP9, INPP5D, C6orf132, ANO3, SYN2, BCL7A, SLC2A9, CA9, PLAUR, PTX3, CD28, DSCAM, IL4I1, HLF, KCNJ11, APOL1, LHX5, C16orf54, LENG9, OLFM3, SLC22A11, CPZ, IL13RA2, HRH1, GABRB3, ARHGAP8, FCN1, GABRB2, SYCE1L, TMEM100, CCDC200, LRRC15, NFAM1, CAMK4, NKX6-2, CTF1, GPRIN3, C1QL2, CCN5, FCRL5, CLVS1, FGL2, HLA-DQA2, ICOSLG, C4A, F2RL2, IL16, CCL26, FUCA1, COL26A1, CD37, TENT5B, CD3G, SIGLEC15, TMEM278, GABRG2, C1orf115, S100A10, LRATD2, RENBP, GLIS3, RTN1, PTPRN2, ARHGAP4, CXorf65, C2CD4C, SLC8A3, TPBG, VWC2L, LGALS9B, ALOX12B, KLRD1, ZNF711, MYO1E, CD68, ESPNL, FAM167B, TNFSF13B, C1RL, TRIM22, CDKN2B, LMNA, VCAM1, OTOS, IL15RA, MEFV, LYN, NBEA, RNASE2, PLEKHG6, KCTD4, SCRT2, PCSK2, LAT2, FEV, SLC60A1, FRRS1L, CELF4, LRFN5, SLA2, RASEF, MMD2, PTGS1, COL18A1, GCNT1, GPR82, GYPC, RAMP3, RAB3C, DUSP26, SHANK1, TCEA3, TEKT1, DUSP1, SHANK2, CDH10, KLHL30, MKRN2OS, SLC10A6, SIGLEC11, DENND2D, FGF20, CFAP107, RCOR2, NLRC5, MAFB, SMIM43, NKD1, PLEKHA4, SERTAD3, LCP1, APOBEC3A, PRR33, DRP2, CD40, DYNLT4, CFH, HMSD, PPP4R4, CARMIL3, SLC9A2, CD36, HTR2B, MPEG1, FBXO39, ITK, ERP27, COL4A2, KRT31, BTBD19, CD80, FPR3, NUAK2, NAP1L3, BMP2, DOCK2, PLEK2, SLC45A3, SPHKAP, SAMSN1, DHH, TLR3, HCLS1, LCK, YY2, IL4R, PRLR, BLNK, C1QC, RASSF9, TFCP2L1, HS3ST3B1, KCNN4, VWA3B, CFAP61, PCOLCE, TMEM71, C16orf89, ELFN2, TAFA2, CIROZ, CCL4L1, MBOAT1, LGALS3BP, FOS, RCAN1, CSF3R, DOC2B, S100A9, FCGR2B, ISLR, CTSB, CHST2, FGF13, CP, SSC5D, TNFSF8, FBLN2, IL21R, KLK5, FXYD4, CRYBG2, CD8B, TRIP6, EVC2, VIP, LGALS3, PCDHGC4, ARHGAP36, TNNI1, CCL5, AKR1B10, ARHGDIB, ANKRD1, CSPG5, GNG13, COL8A2, TMEM184A, LRIT2, IKZF3, C1R, EHF, ADAMTS4, RGS7, CLEC4E, CKMT1A, MYOM3, ASIC4, CTRB2, DCX, TRIM17, ACVR1C, BACE2, ADAM22, MYO1F, ADAP2, MYO1G, NRROS, CTLA4, PLCG2, GDF15, C1S, ITGAD, B3GNT8, CXCL9, CLEC2B, MAL2, SLFN12L, IKBKE, PITX2, PSMB9, NPPA, FRMPD4, STX1B, SIGLEC1, GRAP2, AGAP2, TUBA8, MATN4, S100A3, C6, ZDHHC12, SLCO2B1, FGF9, RUNX2, HAVCR2, LILRB5, FCGRT, SPNS3, ADAMTS20, MAG, ENG, PNMA6A, BIRC3, FAM177B, PRDM8, IRF1, TNF, ATF3, PLA2R1, AOAH, PGPEP1, HSD3B7, MAP3K19, DAW1, COL3A1, TRPM6, RNF135, SOD3, CD58, PTGER2, SNAP25, B3GNT5, OLFM1, RAC2, KDELR3, ACBD7, LILRB3, FCER1A, CHST6, B3GNT7, CR1, ITGBL1, CYTIP, CD99, PSD4, TNFSF14, TREML2, FAM110B, PIK3CD, ALPK1, C11orf91, ADIG, COL1A1, SLN, PAX8, TRAT1, FAM114A1, ADAMTS1, PTPN22, PYHIN1, JPH3, MLKL, HES6, SULT2B1, IL15, PLEK, VAV1, STEAP3, MDFIC, IRF8, CCKBR, KCNJ12, GRM5, ELAVL2, LTBP2, DTHD1, CASQ1, BTLA, FCRL6, SLC43A3, PTPRC, IGLL5, RNASE10, FGF7, MX1, TMEM139, MN1, GPR22, KCTD16, CPPED1, C1orf162, SELE, NHLH2, CCDC190, IL17B, ZFP36, APBB1IP, CD79A, TREML1, SLC1A2, CXCL6, FCN3, CYP19A1, C3AR1, TMEM121B, FAM3D, CXCL12, CNGB1, ALDOC, RBFOX3, DSE, ASPN, CRISPLD2, TCIM, CD14, OR2A7, OPHN1, CD209, PON1, WSCD2, JCHAIN, PHLDA2, CNTNAP3B, HCST, GAPT, PTPRR, ITGA4, DMTN, TAGLN, RAX, VAMP5, ARPP21, EFEMP1, TNFAIP2, RAB38, MXRA8, DENND1C, RTN4RL2, LHFPL2, GPRIN1, SPAG17, HSPA6, CTBS, P4HA2, RGR, SLC17A8, NEUROD4, C1QL3, RIMS3, POU2F3, RPRM, MT2A, KCNIP3, IFNLR1, ABCA13, SCN3A, NCF1, STRA6, TIGIT, FSTL1, TMEM132D, DSG2, GPR171, SYP, RGS16, FNDC3B, TMEM176A, LTF, CD8A, CMKLR2, TOX3, SLC8A2, KLHL38, IGFBP6, GPR17, SV2B, HSPG2, TAC1, ANXA1, SLC12A3, SCN2A, MILR1, ATP1A3, CLEC5A, SH2D3A, SPON2, CSF1R, CAPN12, TSPAN2, CRB2, RAB3A, DNAH11, PLAAT4, JAKMIP1, UNC80, HIP1R, TC2N, GPR18, LY96, EGR2, POSTN, CES1, CD5, CPA4, CYBB, DSCAML1, SLC4A10, SUCNR1, STEAP4, ACTL10, CCK, DYNLT5, SCN8A, C7, FERMT1, CAV1, CCL17, CXCL3, NCOR2, TEAD4, PAWR, GPD1, CXCR3, TULP1, TNFAIP6, GJB1, SHISAL1, NABP1, ADGRV1, NMNAT2, COL5A1, SERPINA1, SPHK1, PDCD1LG2, SLC26A9, CLDN1, HCAR2, SLC2A10, S100A2, WAS, CHCT1, LGALS12, EBI3, WNT7B, IGSF21, DNASE2B, HRH3, RIPPLY2, CYP1B1, GZMH, TLCD2, LDLRAD2, SYN1, CD3D, TCIRG1, CXCL10, C1QA, FFAR4, TRIM67, KIF5A, ITGB2, SEZ6L, ANKRD22, CD19, SULT1C2, SRPX2, SYNGR2, HLA-DRA, TMEM59L, FAM20A, UBASH3A, SIGLEC8, TMEM255B, CLIC1, CTSW, SH2D2A, ADPRH, PNMA3, CPXM2, SCGB1D2, DDIT4L, ANXA13, NCAN, TMEM26, PLP2, MT1A, ANG, S100A4, PCDH15, PITPNM3, RASSF5, CXCL14, FLNC, ADGRE3, FAM180B, AQP9, RGS7BP, CYP4F3, TICAM2, RSAD2, UPK3A, KCNH3, RXFP1, SUN3, FILIP1L, EHD2, GLS2, BCL3, OTOG, TLR7, PODNL1, PLXDC2, MGAT5B, FAM163B, MS4A7, HACD4, TNFRSF9, ICAM1, SMIM17, GSX1, WDR38, CDH22, ITGAL, DPPA4, CTSS, HAAO, ELF4, NT5C1A, RNASE4, CD180, TDRD9, ELANE, SVIL, EGFL6, PYGL, MRC2, DMRTA1, CD48, CRYBB1, SERPINB1, TRIM29, TRAF3IP3, RARRES1, DDR2, ANTXR2, ITGB4, IL12RB1, TNFRSF14, HLA-A, GSTM1, NMI, OAS1, PTCH1, OR2I1, PSD2, PLD1, RIMS2, TNFRSF1B, KRT23, GPNMB, BSN, FAS, TMC6, AOX1, CHI3L1, CHGB, DKK1, LUZP2, DUSP23, APOBEC3F, CCR1, NAP1L2, JUNB, HLA-DPB1, FEZF1, ARK2C, ITGA5, RDH10, PIANP, RUNX3, UNC13A, PPDPFL, CASP1, SYT13, CEACAM1, SMIM1, SP6, PTGER4, FN1, RPH3A, CDHR1, CLU, ESM1, NOG, IL1RN, COXFA4L2, AMIGO2, MS4A14, APOC1, MZB1, MNDA, JAK3, LRTM2, MR1, CHRNB2, SLC47A2, EPHA10, MYBPH, IRF7, CCL3, CHST13, KIAA0040, SLC17A9, TMEM176B, C2, TMEM35A, S100A8, CPVL, FOSL1, PDZK1IP1, FOXR1, HOXB3, KCNA1, CD96, CDH18, DPEP3, GDF5, HTR2A, SCG3, VGLL3, DIRAS2, ADM2, CFAP161, ECHDC3, OTOGL, GRIA4, CD1C, THBD, XKRX, SPN, ADA2, SLPI, DOK3, FFAR3, BTK, PRRT2, CACNA1I, ZC3H12D, ZDHHC22, IL13RA1, RALYL, CTSD, FOSL2, CCL14, SST, SYT2, ANK1, UTS2, NUDT11, PI3, NCKAP1L, MEPE, NRSN1, TNNI2, PLK3, FASLG, TIPE2, ADGRE1, KANK4, PROK2, LPAR5, ADGRB3, SERPINA5, KLF17, BATF2, ALX4, EMILIN2, IL6, ARHGEF5, PCP4L1, GLT1D1, TMT1B, GLRA2, ITGA11, ANXA2, PRND, CAPG, ABI3, LILRB2, LY9, PRSS36, SP140L, DRC12, GSDMA, CRH, FZD7, GABRA4, H2AJ, ZC3H12A, TLR8, TMEM150B, OLFML3, TNFRSF18, SNX20, AMPH, DOC2A, MGP, GPR160, BST1, GAD1, CATSPER1, VNN1, MPPED1, FOLR1, BCL2A1, FOXJ1, FGR, CALHM6, GPR183, TMEM106A, TRIM38, CCL8, GPR132, RIT2, OLFML1, MSLN, CLEC17A, HLX, MYT1, ASIC1, ST6GAL2, LYL1, ARL11, LUM, EPHA8, CPM, SPATA21, INSL3, ANKK1, C3, KLRB1, TNFAIP8, RNASE6, CCL27, B3GALT2, CLDN14, PRLHR, MAFF, CKMT1B, FAM110C, C10orf105, GNLY, TACSTD2, MYO3A, HTR2C, TRPV2, DCDC2, MAGEB17, CD52, SMOC1, KRT8, COL6A1, ARMC3, GGT5, EMP3, IQGAP1, KCNE4, MUC1, SOCS1, PTPRT, VASN, RBPMS, LPAR6, LTB, ZAR1, PLA2G2D, INA, MGST1, CD72, S100A6, NFKBIZ, GEM, TAGLN3, IL22RA1, KLHL6, CSF1, BARX2, RREB1, CDK5R2, TLR5, NEFH, CDH9, MLIP, FHAD1, LRRC32, APOC2, DPP4, HDC, ZG16B, TUBB6, CACNA1B, TMEM119, CHD5, DSC2, AP3B2, SLC32A1, OAS2, EVA1A, MAN1C1, TPRG1, ADAMDEC1, CAMKV, APOBEC3D, LAPTM5, TRABD2B, RASAL3, TUBA1C, CDC42EP5, PDLIM4, TRHDE, CELF5, ALKAL2, ZCCHC12, CXCR6, DOCK5, SYT16, SPAAR, PLSCR1, RHOH, CEACAM21, SAMD3, SUSD5, CD247, ICAM5, FOXL1, NEU4, PABPN1L, SLITRK1, IL2RG, DRC1, TNFSF18, EVI2B, PLB1, MYL12A, CIBAR2, KCNS2, FMO3, LAMC2, JPH4, PHETA2, CHST4, CD69, COL4A6, LILRA4, SHISAL2B, TUB, CACNG3, LRAT, LBP, ARSI, CELSR1, RAB20, FRMD4B, GNGT2, PADI1, FXYD6, TMC8, VWA1, LAIR1, IL10, OTOA, MAP7D2, GPR141, KCNJ4, KCNK5, C6orf141, CELF3, EPOP, TNFAIP3, CD300LF, FCER1G, PHEX, IFITM3, C2orf80, TBX21, CAMK2A, CST7, CISH, DPEP2, FABP4, HGF, IFI30, CRTAC1, CXCL8, SCNN1B, PTPRH, DOCK8, ARHGAP30, LINGO1, LPIN3, RGS22, MARCO, COL6A3, OLIG2, ECRG4, CHRM4, SLC37A2, CREG1, SASH3, DGKK, SYT7, SAPCD2, CFI, SELP, FYB1, SLC16A5, ZBP1, SCAMP5, OLR1, HK3, ADAMTSL4, SOX8, LRMDA, CNTN3, GFRA1, FGFR2, SSTR2, ZFR2, SYT1, TNFRSF1A, G6PC2, CHI3L2, DCN, HES7, UMODL1, OTX1, CXCL16

Column: JCMM-25-5534-s002.xlsx-intersectGenes-Gene
Caption: the intersection genes between higher immune score groups and higher stroma score groups (Figure **S2**)  Table S2  Click here for additional data file
Genes (553): PRF1, FCAR, TGM2, TFAP2C, CD3E, MX2, MEX3A, TUNAR, CDCP1, IGLL5, SERPINA1, IL10, CCR5, ST8SIA3, KLHL6, PI3, PYY, IL10RA, B3GNT8, CIMAP1B, MX1, FXYD6-FXYD2, FERMT3, MYCN, TESMIN, IFITM1, RETN, GZMA, SH2D3A, APCDD1L, TGFBI, CD68, TMEM176B, CXCL8, TSKS, BCO2, GRIN1, ITPR3, RBP1, CXCR6, C11orf86, LILRB3, PIERCE1, ATP6V0D2, GPR39, ARRDC5, CRISPLD2, PLA2G2A, HOXB6, LRG1, ENO4, ITPRID1, OAS2, VSIG4, SLC16A3, PTPN22, KMO, EFCC1, DIRAS3, ISG20, LCP2, MMP24, NSG2, CFAP46, CFAP77, PLAUR, CXCL10, VWA3B, CARD16, CPXM2, BEST3, FBXL16, HAMP, LRRC25, DCX, ADH4, FPR3, DNAI4, SIGLEC15, SOD2, DRC7, MAP3K19, CYP19A1, BDKRB1, ELAVL2, SERPINE1, RNASE3, IL1B, MYCBPAP, CHGB, STAP1, MMP11, S1PR3, MARCO, TNFAIP2, CCL18, LILRB2, FPR1, HES5, BIRC3, MFAP5, INMT, DUSP9, MEDAG, XCL1, INHBA, FN1, CCKAR, SHISA8, SPINT1, EFCAB10, GPR171, ALOX5, FABP5, CLVS2, IL21R, CD48, ZBTB32, ARHGDIG, STAB1, GAS1, CR1L, ASCL5, FHAD1, HOXB4, CFAP161, MMP7, FPR2, ZC3H12A, CIBAR2, KRT8, RAB44, IFITM3, GPR84, TFPI2, C1R, FBP1, C1QA, THBS1, CAMKV, STX11, CD300A, CCR1, ZNF683, RNASE2, SLC8A2, EREG, MAK, SNAI1, XCL2, S100A8, TAC3, PTX3, SPATC1, DCDC2, FCGR3A, BCL2A1, TPPP3, RIMS1, FANK1, ANXA2, PAPPA, F13A1, LBP, TREML2, CFD, FCRL5, DYNLT4, POU4F1, FOXA3, CDHR1, ASGR2, NXPH1, MLKL, CP, RBM47, LIF, SIT1, CXCL1, CCL8, SLAMF8, SQOR, SLC46A2, STMN2, NKAIN1, ATP1A3, CTSC, CIMAP1C, TNFSF14, GAD1, ANKRD66, DKK1, SCN9A, CLCF1, TLR2, SIGLEC7, TNFSF15, CD14, ACP5, SUSD2, GABRA3, ABCA13, LILRA6, ZNF695, P2RY2, SP140, ADAMTS14, NFKBIZ, MAN1C1, FNDC11, SCIMP, S100A11, CD300C, XKR7, MSR1, PRR15, PDLIM1, S100A9, BATF, IL1RN, HLA-DRB1, DNAI3, CHI3L1, SIRPB2, IL6, GSX1, SPAG4, ZBP1, MZB1, CAPS, CPA6, CXCL5, SBSN, DENND1C, BCL3, TGM3, HTR1D, SHH, CATSPER1, WDR38, SLC67A1, ZMYND10, ETV7, VDR, MAOB, SALL3, TMEM52, C1QC, SPI1, RCOR2, MYO1G, GBP5, CD5, OR2I1, ELF3, HP, TMSB15A, CXCR3, SPMIP8, ICOS, C3, PCDHGB7, HLA-DQA1, TNFRSF18, COL5A3, GALR2, KYNU, CD74, ADAMDEC1, RAB3A, KRT80, ACOT12, SLC17A9, RHOH, TCIRG1, ABCC3, RGS22, PLEK, DEPP1, ZNF492, UPP1, LIPM, HOXB5, MLPH, ASPG, CLDN23, IBSP, TEKT1, CD70, AFP, WDR93, GPR141, TMEM150B, IL1R2, RARRES1, HOATZ, CPLX2, ANPEP, COXFA4L3, MT1E, CLCNKB, DIRAS2, CCL2, LCN2, CATIP, C5AR1, IGFBP6, SPP1, IL1A, CFAP251, ADGB, TMEM176A, PARP15, VSTM1, FCGR2B, HAL, NCAN, C2, SRRM4, SPOCD1, IFI30, SERPINA3, ANKUB1, PLAU, ANGPTL4, CELSR3, CCL20, SLC28A3, HRH3, ZNF474, SIGLEC9, RAB38, CFAP90, RCN3, TIMD4, UBD, LRRC8E, HTRA4, NAMPT, CLEC5A, CD300E, ALDH3A1, CFAP91, PIK3R5, LILRB5, HK3, OSM, HLA-DPB1, NLRP12, ITGA3, DENND2D, TREM1, SCNN1G, SERPINA5, MYT1L, FAM81B, BHMT2, NNMT, ELAVL4, SPATA17, RGS1, EPHX3, VMO1, SNCB, C7orf57, CR1, CCRL2, GLCCI1, TNFSF8, INA, ST6GAL2, PRR29, CFAP144, RPRML, SFTPB, UMODL1, PTGER2, SIGLEC1, NLRP6, CFAP184, MMP19, ADM, CCL26, HMOX1, HLA-DQB1, DRC1, CHI3L2, ADGRE2, NCF2, ST14, IL4I1, APOC2, KRT18, JAK3, ELF4, CYTIP, FGR, FCGR2C, SRGN, CTSL, CEBPE, S100A10, CPLX1, MOCOS, CBLN1, SYT4, SULF1, LTF, CSTA, FCER1G, CIMIP2C, SNX20, IL15, SAPCD2, PLIN2, VSTM2L, P2RY10, SVOPL, PLA2G2C, TENT5B, CXCL3, CAPN12, SACK1G, RARRES2, CACNA1B, TYROBP, PADI1, PDE10A, LYZ, ALOX5AP, CDK5R1, LILRA5, SLIT1, KRT36, CD163, AQP9, OASL, UBXN10, ITGA5, FOXO6, CAPG, GNLY, MT1H, CATSPERB, IL32, ITGAD, PCSK2, IL1R1, NCF1, LAIR1, MT2A, CHRNB2, CTSZ, TLX1, MAPK15, CXCL2, CHGA, TSTD1, PHLDA2, ZP3, VENTX, ALOX15B, UBE2QL1, HLA-DRB5, PTPN7, PCP4L1, FCGR2A, PLK3, KLHL38, CHCT1, RAB3B, SAA2, GABRB3, SLA, IGFBP3, RIPK3, C6orf141, TMEM61, SLPI, CFAP57, MYBPH, IER3, OSCAR, CKMT1A, ITGAX, IFITM2, GPR65, SCRT1, SVOP, CFAP45, RAC2, UBASH3A, IL18R1, MT1A, EFCAB12, MAPK13, MXRA5, DNAH11, CFI, LDLRAD2, CSF3, FOLR1, SH2D2A, SPMIP6, G0S2, APOL1, GPR132, CLXN, ARHGEF5, CFAP92, CELF4, NXF3, DNAAF3, ARSI, LRRC15, COL10A1, FTL, DRC12, TTC16, SLC11A1, C1S, CD28, RIBC2, TNFRSF1B, RHBDF2, IL2RA, C1RL, SAA1, C1QB, SOCS3, KCNE1, SERPING1, DPYD, TYMP, ADAM8, PODNL1, TIMP1, TEX26, MUC12, GPRC5A, ZFP36, CXCR4, IL2RG, TOX3, RSAD2, DYNLT5, MORN3, SCRT2, IL24, FOSL1, GTSF1, ICAM1, SPAG17
